Gene lists read by software from the paper's tables and supplementary files (Rummagene). Names were converted to human gene symbols, whatever the organism studied; row order is not kept.

Genes (77): RPS11, RPL27, RPS17, RPS14, RPS3, RPL5, RPL15, RPL8, RPL26, RPL37, RPL18, RPL12, RPL35, RPL30, RPL36, RPS19, RPS15, RPSA, RPL10, RPS16, RPL13, RPS12, RPL28, RPL9, RPS28, RPS20, RPS27, RPL4, RPS27A, RPS10, RPL39, RPS13, RPL19, RPS21, RPL27A, RPS9, RPL7A, RPS15A, RPL17, RPS18, FAU, RPL37A, RPL18A, RPS29, RPL34, RPL13A, RPS5, RPL10A, RPS3A, RPL23, RPL14, RPL21, RPL31, RPL29, RPS8, RPLP0, RPL35A, RPL41, RPS26, RPS6, RPL11, RPS24, RPL32, RPL3, RPS23, RPS2, RPS4X, RPL6, RPL38, RPL24, RPL7, RACK1, RPL36A, RPS7, RPL23A, RPS25, RPL22
Column: 12859_2021_4510_MOESM4_ESM.xlsx-AF4-Unnamed_5
Caption: Additional file 4. Baseline proportions for statistical testing of spatial enrichment in ribosome multiprotein complexes test case. (Columns F-H) Mammalian binary input necessary for intcryomics.py featuring changed rProtein paralogs with 1 and non-changed with 0. (Columns K-N) Yeast binary input necessary for intcryomics.py featuring changed rProtein paralogs with 1 and non-changed with 0. Non-tested cases are signaled with grey font. Prioritized and tested case are signaled with black font

Genes (69): RPL23A, RPL36A, RPL26, RPL9, RPS8, RPS11, RPS4X, RPL29, RPL23, RPS10, RPS19, RPL4, RPL31, RPS5, RPS16, RPL7, RPL27, RPL38, RPS12, RPL21, RPL5, RPL6, RPS25, RPS13, RPL11, RPL34, RPL7A, RPL35, RPS24, RPS6, RPL37A, RPS20, RPS27, RPS28, RPL28, RPLP0, RPS3, FAU, RPL17, RPL13A, RPL12, RPL3, RPL24, RPL32, RPL37, RPL35A, RPS27A, RPL36, RPS26, RPS18, RPL39, RPS2, RPS29, RPL27A, RPL22, RPS14, RPL10, RPS7, RPSA, RPL8, RPL30, RPL18A, RPL41, RPS3A, RPS9, RPS21, RPS17, RPS23, RPS15A
Column: 12859_2021_4510_MOESM4_ESM.xlsx-AF4-Unnamed_10

Genes (74): RPS24, RPS23, RPS16, RPL6, RPS27, RPS20, RPS26, RPL35A, RPL37, RPL14, RPS14, RPL23, RPL11, RPL29, RPS4X, RPL39, RPL7A, RPL28, FAU, RPS10, RPS27A, RPS12, RPL5, RPL7, RPS13, RPL15, RPL19, RPL10, RPL36, RPS2, RPL18A, RPL26, RPL23A, RPL34, RPS15A, RPL30, RPL10A, RPL31, RPL8, RPS8, RPS29, RPL35, RPL27, RPL37A, RPL24, RPS21, RPS9, RPL9, RPL13A, RPS11, RPL4, RPS15, RPL18, RPS3, RPS25, RPS7, RPS3A, RPS18, RPL3, RPL13, RPSA, RPL32, RPL21, RPL27A, RPS19, RPL17, RPL36A, RPS17, RPLP0, RPL22, RPL12, RPS6, RPS28, RPS5
Column: 12859_2021_4510_MOESM6_ESM.xlsx-AF6-Unnamed_2; 12859_2021_4510_MOESM6_ESM.xlsx-AF6-Unnamed_4; 12859_2021_4510_MOESM6_ESM.xlsx-AF6-Unnamed_6
Caption: Additional file 6. Modules or communities found in optimized ribosomal networks from mmCIF entries 6SNT and 6GZ5 corresponding to Saccharomyces cerevisiae (Column H-M) and Oryctolagus cuniculus (Column B-G). Three different contrasting algorithms were used to find communities across optimized ribosomal protein graphs. Namely, Infomap, walktrap and eigenvector based models. The resulting regions were then used to compare to those obtained from the COSNeti procedure as outlined in Table 3. Green highlights the exemplary PET region as was picked out by each algorithm

Genes (67): RPL8, RPL18A, RPS21, RPS11, RPL21, RPS18, RPS6, RPS9, RPS7, RPS20, RPL11, RPS10, RPL17, RPS13, RPL28, RPS14, RPL31, RPL27A, RPS3A, RPL34, RPL7A, FAU, RPL19, RPS2, RPL5, RPL32, RPL10, RPS3, RPL7, RPS5, RPL30, RPL39, RPSA, RPS29, RPL36A, RPS4X, RPL37, RPL35A, RPL24, RPL6, RPL26, RPL23A, RPL35, RPL23, RPS19, RPS27, RPS27A, RPL37A, RPL9, RPL4, RPL13A, RPL3, RPL36, RPS26, RPS24, RPL29, RPLP0, RPS28, RPL12, RPS16, RPS8, RPS15A, RPS17, RPL27, RPS23, RPS25, RPS12
Column: 12859_2021_4510_MOESM6_ESM.xlsx-AF6-Unnamed_8; 12859_2021_4510_MOESM6_ESM.xlsx-AF6-Unnamed_10; 12859_2021_4510_MOESM6_ESM.xlsx-AF6-Unnamed_12

Genes (27): RPL12, RPS19, RPL6, RPL35, RPS18, RPL10, RPS10, RPL21, RPS21, RPS28, RPS12, RPS15A, RPL34, RPL19, RPS6, RPL31, RPS11, RPL24, RPSA, RPS20, RPL7A, RPL17, RPS7, RPS3A, RPL18A, RPL39, RPS23
Column: 12859_2021_4510_MOESM3_ESM.xlsx-3A_6snt-NA
Caption: Additional file 3. Defined ribosomal regions at different walking lengths (WL). Optimized parameters were used, the °Angström threshold was 12, and the iteration number of the consensus sampling was 50 iterations. Tab A contains regions derived from the 6SNT yeast ribosome structure. Tab B contains regions derived from the 6GC5 rabbit ribosome structure. Both tabs contain the selected regions at varying walking lengths, from which Table 2 was built

Genes (35): RPSA, RPS11, RPL12, RPL17, RPS10, RPL23A, RPL35, RPL7, RPL4, RPL7A, RPL8, RPL6, RPS8, RPS27A, RPS12, RPL24, RPS21, RPS3A, RPL37, RPL23, RPL26, RPL27, RPS7, RPS9, RPS23, RPL18A, RPS5, RPS18, RPS6, RPL35A, RPL36A, RPL21, RPS26, RPL39, RPL19
Column: 12859_2021_4510_MOESM3_ESM.xlsx-3A_6snt-NA_1

Genes (40): RPL4, RPS3, RPL10, RPL7, RPS6, RPSA, RPS29, RPS21, RPL3, RPS2, RPL7A, RPS19, RPL11, RPL30, RPL12, RPS12, RPL35A, RPL6, RPL21, RPS7, RPS3A, RPL26, RPS16, RPL35, RPS26, RPL13A, RPLP0, RPL37, RPL23A, RPS8, RPS5, RPS14, RPL27A, RPL28, RPL27, RPS27, RPS18, RPS11, RPL18A, RPL23
Column: 12859_2021_4510_MOESM3_ESM.xlsx-3A_6snt-NA_2

Genes (40): RPS14, RPS18, RPL10, RPL23A, RPLP0, RPSA, RPS3, RPL30, RPL8, RPL28, RPS19, RPL3, RPS8, RPL18A, FAU, RPS26, RPL21, RPL9, RPL24, RPL27A, RPL35A, RPL27, RPL35, RPL11, RPS11, RPL7A, RPL29, RPL23, RPS29, RPL26, RPL36, RPS21, RPS9, RPL4, RPL12, RPS27, RPS16, RPS24, RPL7, RPS27A
Column: 12859_2021_4510_MOESM3_ESM.xlsx-3A_6snt-NA_3

Genes (43): RPS11, RPS5, RPS27, RPL8, RPS19, RPL26, RPS25, RPS13, RPS8, RPL28, RPS9, RPL5, RPS24, RPL36, RPS7, RPL29, RPL36A, RPL7, RPL9, RPL3, RPSA, RPL7A, RPL35A, RPS2, RPL11, RPS3, RPL10, RPL21, RPL13A, RPS17, RPLP0, RPS14, RPL4, RPS28, RPS4X, RPS6, RPL32, RPL37A, RPL30, RPS26, RPL23, RPL24, RPS18
Column: 12859_2021_4510_MOESM3_ESM.xlsx-3A_6snt-NA_4

Genes (40): RPS17, RPS2, RPS14, RPS24, RPL29, RPS4X, RPL9, RPL35A, RPS27A, RPL5, RPL36A, RPL3, RPL11, RPL28, RPL24, RPL7, RPS13, RPL37A, RPS5, RPL8, RPL18A, FAU, RPL13A, RPL23, RPS9, RPL32, RPL27A, RPS28, RPSA, RPL10, RPS16, RPL23A, RPL34, RPS25, RPL21, RPL36, RPL4, RPL7A, RPS21, RPS18
Column: 12859_2021_4510_MOESM3_ESM.xlsx-3A_6snt-NA_5

Genes (33): RPL18A, RPS17, RPS27, RPL9, RPL4, RPL27A, RPL10, RPL32, RPL23, RPL5, RPS21, RPL11, RPL7A, RPL7, RPL3, RPS9, RPL27, RPSA, RPS5, RPS28, RPS24, RPS13, FAU, RPS25, RPS14, RPS16, RPS2, RPL28, RPL21, RPL13A, RPL8, RPL37A, RPS4X
Column: 12859_2021_4510_MOESM3_ESM.xlsx-3A_6snt-NA_6

Genes (23): RPS26, RPS21, RPL5, RPL27A, RPS13, RPL28, RPL37A, RPL4, RPS16, RPL9, RPL12, RPL36, RPS24, RPS4X, RPS2, RPS28, RPL27, RPS6, RPS25, RPL10, RPSA, RPL24, RPL7
Column: 12859_2021_4510_MOESM3_ESM.xlsx-3A_6snt-NA_7

Genes (21): RPS27, RPL36A, RPSA, RPL32, RPS14, RPS4X, RPL30, RPL13A, RPL7, RPS28, RPL7A, FAU, RPL3, RPL29, RPS13, RPL4, RPS9, RPL9, RPL27A, RPL36, RPL5
Column: 12859_2021_4510_MOESM3_ESM.xlsx-3A_6snt-NA_8

Genes (16): RPL4, RPL11, RPL27, RPL9, RPS25, RPL32, RPL37A, RPL29, RPL13A, RPS27, FAU, RPSA, RPS2, RPL27A, RPL28, RPL3
Column: 12859_2021_4510_MOESM3_ESM.xlsx-3A_6snt-NA_9

Genes (12): RPL36, RPL30, RPL28, RPS13, RPSA, FAU, RPL9, RPL27A, RPS9, RPL29, RPS28, RPL11
Column: 12859_2021_4510_MOESM3_ESM.xlsx-3A_6snt-NA_10

Genes (11): FAU, RPL5, RPL36, RPL24, RPS2, RPL11, RPL28, RPS9, RPL7A, RPL13A, RPL32
Column: 12859_2021_4510_MOESM3_ESM.xlsx-3A_6snt-NA_11

Genes (11): RPL27A, RPS2, RPL5, RPL13A, RPL3, RPL12, RPS24, RPS6, RPL37A, RPL36A, RPL8
Column: 12859_2021_4510_MOESM3_ESM.xlsx-3A_6snt-NA_12

Genes (8): RPS4X, RPL13A, RPL28, RPL23A, RPL32, RPL5, RPS19, RPS24
Column: 12859_2021_4510_MOESM3_ESM.xlsx-3A_6snt-NA_13

Genes (7): RPL13A, RPL27A, RPL36, RPS18, RPL3, FAU, RPS4X
Column: 12859_2021_4510_MOESM3_ESM.xlsx-3A_6snt-NA_14

Genes (5): RPS5, RPL13A, RPL32, FAU, RPL5
Column: 12859_2021_4510_MOESM3_ESM.xlsx-3A_6snt-NA_15

Genes (25): FAU, RPS25, RPL13, RPS26, RPL4, RPL31, RPS4X, RPS12, RPL30, RPS24, RPL21, RPL28, RPL3, RPL32, RPS11, RPL27, RPL18A, RPL18, RPL12, RPS23, RPS7, RPSA, RPL14, RPS20, RPS5
Column: 12859_2021_4510_MOESM3_ESM.xlsx-3B_6gz5-NA

Genes (30): RPS15, RPS7, RPS5, RPL19, FAU, RPSA, RPL26, RPL13A, RPS14, RPL32, RPS13, RPL18A, RPS23, RPL13, RPL15, RPS4X, RPL31, RPS3, RPS27A, RPS8, RPS28, RPL4, RPL11, RPL21, RPS10, RPL14, RPL17, RPL18, RPL30, RPL24
Column: 12859_2021_4510_MOESM3_ESM.xlsx-3B_6gz5-NA_1

Genes (42): RPL17, RPS27A, RPS28, RPL4, RPL27A, RPS23, RPS29, RPS21, RPL24, RPL18, RPS15, RPS3A, RPL21, RPL29, RPL22, RPL11, FAU, RPS5, RPS10, RPS9, RPS12, RPL35, RPS7, RPS11, RPL36, RPL6, RPL19, RPL10, RPS13, RPL37A, RPL39, RPL18A, RPL30, RPS24, RPL12, RPL7, RPL27, RPL14, RPS6, RPS8, RPLP0, RPS19
Column: 12859_2021_4510_MOESM3_ESM.xlsx-3B_6gz5-NA_2

Genes (47): RPL6, RPS19, RPL24, RPL32, RPL11, RPL39, RPL7, RPL5, RPS10, RPS11, RPS8, RPL31, RPL27A, RPS21, RPL21, RPS2, RPL36A, RPS13, RPL8, RPL35, RPS18, RPS3, RPL36, RPL13A, RPSA, RPL23, RPS26, FAU, RPL9, RPL19, RPL22, RPL14, RPS6, RPS15, RPL4, RPS3A, RPL12, RPS23, RPL37, RPL37A, RPS16, RPL18A, RPL29, RPS27, RPL7A, RPS29, RPS20
Column: 12859_2021_4510_MOESM3_ESM.xlsx-3B_6gz5-NA_3

Genes (47): RPS27, RPL39, RPL13A, RPS8, RPL27A, RPL36A, RPS11, RPL9, RPS9, RPL6, RPSA, RPL37, RPS23, RPL7, RPL10A, FAU, RPL8, RPS3, RPS17, RPL4, RPS13, RPL35, RPS15A, RPL37A, RPL23A, RPS15, RPS21, RPS14, RPL26, RPL22, RPS16, RPL23, RPS18, RPS3A, RPS6, RPL29, RPS19, RPL10, RPL14, RPL28, RPL24, RPL19, RPS26, RPL34, RPL5, RPL18A, RPL11
Column: 12859_2021_4510_MOESM3_ESM.xlsx-3B_6gz5-NA_4

Genes (47): RPS16, RPL18A, RPL7, RPS3A, RPS23, RPL23, RPLP0, RPS26, RPS27A, RPS9, RPS18, RPS21, RPL31, RPL24, RPL13A, RPS6, RPL21, RPS13, RPL7A, RPL34, RPSA, RPL35, RPL9, RPS27, RPL36A, RPL17, RPL6, RPS17, RPS15A, RPS7, RPL10A, RPL10, RPS25, RPL27A, RPS19, RPS8, RPL26, RPL5, RPL35A, RPL28, RPL14, RPS2, RPS10, RPL37A, RPS11, RPL4, RPS14
Column: 12859_2021_4510_MOESM3_ESM.xlsx-3B_6gz5-NA_5

Genes (38): RPL35, RPL28, RPS3, RPS15A, RPL19, RPS18, RPS7, RPS11, RPL5, RPL18A, RPL23A, RPS27, RPL13A, RPLP0, RPS10, RPS9, RPL8, RPL7A, RPS13, RPL35A, RPS26, RPS2, RPS19, RPS16, RPSA, RPL23, RPL21, RPS8, RPS14, RPS29, RPS17, RPL7, RPL39, RPL6, RPL9, RPL4, RPL37, RPL10
Column: 12859_2021_4510_MOESM3_ESM.xlsx-3B_6gz5-NA_6

Genes (34): RPL35A, RPL7A, RPLP0, RPL22, RPS9, RPL28, RPL39, RPS29, RPL4, RPL26, RPL30, RPL21, RPS2, RPL11, RPSA, RPL9, RPS17, RPL24, RPL18A, RPS11, RPL5, RPL17, RPS15A, RPL6, RPL7, RPS14, RPS18, RPS27, RPL13A, RPL19, RPS16, RPS3, RPS13, RPL23A
Column: 12859_2021_4510_MOESM3_ESM.xlsx-3B_6gz5-NA_7

Genes (29): RPL4, RPS15A, RPSA, RPL35A, RPL13A, RPL26, RPL32, RPL5, RPL23A, RPL39, RPS5, RPL9, RPL29, RPL21, RPL22, RPS14, RPL7A, RPS21, RPL37, RPS16, RPL28, RPS6, RPLP0, RPS11, RPL36A, RPL6, RPS19, RPL7, RPS3
Column: 12859_2021_4510_MOESM3_ESM.xlsx-3B_6gz5-NA_8

Genes (22): RPS18, RPL37, RPS21, RPL12, RPL35A, RPL23, RPL11, RPS26, RPL9, RPS27, RPS19, RPLP0, RPL7A, RPL28, RPS2, RPS7, RPS15, RPSA, RPL7, RPL23A, RPL21, RPL34
Column: 12859_2021_4510_MOESM3_ESM.xlsx-3B_6gz5-NA_9

Genes (19): RPS2, RPL4, RPL7, RPL23A, RPL7A, RPS9, RPL8, RPL18A, RPS14, RPS18, RPS27, RPS6, RPL11, RPS7, RPL10, RPS16, RPS13, RPL28, RPL21
Column: 12859_2021_4510_MOESM3_ESM.xlsx-3B_6gz5-NA_10

Genes (16): RPL35A, RPL7, RPL26, RPS9, RPL7A, RPS26, RPS11, RPS16, RPL8, RPL21, RPS2, RPL5, RPL36A, RPL28, RPL39, RPS13
Column: 12859_2021_4510_MOESM3_ESM.xlsx-3B_6gz5-NA_11

Genes (15): RPL35A, RPL8, RPS15A, RPS2, RPS11, RPL5, RPL34, RPL29, RPL24, RPL7, RPS26, RPL7A, RPL28, RPS21, RPS14
Column: 12859_2021_4510_MOESM3_ESM.xlsx-3B_6gz5-NA_12

Genes (12): RPL8, RPL7, RPL35A, RPS21, RPL24, RPL28, RPS27, RPS15A, RPL5, RPS14, RPL29, RPL21
Column: 12859_2021_4510_MOESM3_ESM.xlsx-3B_6gz5-NA_13

Genes (9): RPL7, RPS9, RPL37A, RPS18, RPL28, RPL32, RPS27, RPL24, RPL35A
Column: 12859_2021_4510_MOESM3_ESM.xlsx-3B_6gz5-NA_14

Genes (8): RPS6, RPS9, RPS2, RPL35A, RPL5, RPL7, RPL11, RPL37A
Column: 12859_2021_4510_MOESM3_ESM.xlsx-3B_6gz5-NA_15

Genes (8): RPS2, RPL24, RPL31, RPS18, RPL23, RPL34, RPS15A, RPL10
Column: 12859_2021_4510_MOESM3_ESM.xlsx-3B_6gz5-NA_16

Paper: PMC8686616
